Paper: PMC9555072
Gene lists read by software from the paper's tables and supplementary files (Rummagene). Names were converted to human gene symbols, whatever the organism studied; row order is not kept.

Column: 12935_2022_Article_2710.nxml--Leukemia_LE
Caption: tissue to compare with the tumor cell lines. As an example, leukocyte specific marker CD**2**  CO and RE cancer cell surface biomarkers based on integrated MCIA and recount2ITGA6FUT4ITGB4EPCAMCDH1HAVCR1VCAM1TMCC1B3GALT5EGFRDPP4CD24PODXL
Genes (6): CD2 CD27 CXCR4 ICAM2 ITGB2 SEMA4D

Column: 12935_2022_Article_2710.nxml--Unnamed_5
Genes (9): CD28 CD38 CD4 CD48 CD5 CD7 CD84 ICAM3 PTPRC

Column: 12935_2022_Article_2710.nxml--receptor_ID
Genes (8): CD24 CDH1 DPP4 EGFR FUT4 ITGA6 ITGB4 VCAM1

Column: 12935_2022_Article_2710.nxml--Gene_ID
Genes (13): B3GALT5 CD24 CDH1 DPP4 EGFR EPCAM FUT4 HAVCR1 ITGA6 ITGB4 PODXL TMCC1 VCAM1
